Paper: PMC8921526
Source: Rummagene, which extracts columns of genes from supplementary tables. Genes are given as human symbols even where the study used another organism, and not in the table's order.

Column: Table1.XLSX-Sheet1-Unnamed_2
Caption: Click here for additional data file
Genes (45): BCL6 CCL2 CCR7 CCR8 CD163 CD19 CD2 CD3D CD3E CD68 CD79A CD86 CD8A CD8B CTLA4 FOXP3 GATA3 GZMB HLA-DPA1 HLA-DPB1 HLA-DQB1 HLA-DRA IL10 IL13 IL17A IL21 IRF5 KIR2DL1 KIR2DL3 KIR2DL4 KIR2DS4 KIR3DL1 KIR3DL2 KIR3DL3 LAG3 MS4A4A STAT1 STAT3 STAT4 STAT5A STAT5B STAT6 TIGIT TOX VSIG4
